Paper: PMC13430026 (part 2 of 2)
Source: Rummagene, which extracts columns of genes from supplementary tables. Genes are given as human symbols even where the study used another organism, and not in the table's order.

Column: jci-136-194449-s055.xlsx-TRAIL_short-Gene_symbol
Genes (1420): EIF3C, DDX21, TAPBP, RPL15, P4HB, SERPINB9, USP47, PRKCD, PTK2B, ECD, COPB2, VPS35, DDX39A, S100A11, TWF2, ATP5F1A, TUBB2B, TM9SF2, PSMA1, KCMF1, EIF3D, PSAT1, ECH1, EHD3, DDB1, RBBP4, PJA2, RNF126, RFC2, THEMIS2, NSUN2, EEF1A1, INPP4A, PRPSAP2, NUP133, EIF6, HSD17B4, UQCRC2, ERH, MCM2, POTEE, PSMD5, FAF2, GPX4, USP11, CNOT9, RBM4, KIF5B, HNRNPC, RPTOR, RBMX, TRIM38, ATAD3B, PFKFB3, CWC22, GSR, COX5B, NCBP2AS2, SCAMP2, AIP, TALDO1, SLC2A3, SLC25A11, SAR1A, PPP2CA, PTRH2, RPS7, MBNL1, IPO5, PDIA4, DNAJC10, BUB3, U2SURP, ATP5MK, RPL22, YWHAB, AARS1, FAM3C, STAT4, DSTN, ENO2, OCIAD2, RPN2, SEC13, TMED10, TIPRL, HADHA, SRP9, MAP4, PHPT1, RPL11, EIF2B1, DERL1, HLA-G, SERPINB12, MTHFD1L, RPS19, PSMD6, ACSL1, AFG2A, TRADD, CA1, ESD, EEF1D, COPS3, NUP88, ESYT2, TPD52, MCM4, DNAJA3, WDR37, NUCLEOLIN, CLTC, POLR2E, SUB1, ARHGEF6, RPLP2, APOOL, ATP1B3, NUDT1, SMARCE1, MSH2, GALK1, CCT2, SF3A1, RAB27A, BET1, NUP35, GBP2, GMPPB, RPL12, NDUFB10, HBB, ENO1, PSMA7, RPL18A, TNFSF10, MRPL11, CIRBP, CRKL, HSP90AB1, NHERF1, PABPC1, HLA-A, MSI2, RPS28, PPP6R2, SOD1, ADAR, H2BC3, RPS3A, WASF2, PPP6R3, SLC25A12, MVP, CNP, LRRC59, AIMP1, AIFM1, HNRNPM, YWHAE, DNAJC19, RPS8, CNOT3, PSMB9, RAP2C, RAB5B, ACTN4, PCNA, DBNL, PRICKLE3, COPE, LMAN2, BLVRB, UBQLN4, RAB7A, PPIA, YWHAQ, RPL22L1, TMEM109, GOT2, ARL2, ADA, PLIN3, NUBP2, RPL6, GRPEL1, PTPRC, ARF4, TAP1, AP3D1, RPL7, CFL1, DNAJB11, RHOA, MYH14, TYMP, COG3, CIAO2B, PARK7, OSBPL8, STOX1, MTMR1, SON, NAMPT, GNAI3, S100A9, CARMIL2, SPCS2, EIF3J, MAPK1, ACTR3, ETFB, SSRP1, IDH2, PRMT5, ANXA2, PDHB, CAPG, ELOB, RAB5C, ERP44, HDAC1, CD48, VAT1, BKGD, GMDS, GTPBP1, FDPS, XPO1, ABHD10, RPL18, XPO7, COTL1, GIMAP4, UPRT, KRT6B, IARS2, VPS26A, NUDT5, PDS5A, SNX5, MED24, CSDE1, KARS1, SF1, BRIX1, SYMPK, HYOU1, ARPC4, RPS5, FMNL1, NAP1L1, STMN1, NCOR2, HMGB2, CYB5B, ARHGEF2, ZAP70, ARPC1B, RBX1, COPA, RALB, CPSF3, MANF, RPL27, LGALS9, PFDN2, SET, CHTOP, PNN, VARS1, CRYZ, EIF2S3, EVL, POLR2H, FH, ALOX5AP, CCT7, DSC1, ABHD14B, TAF9, OCIAD1, UFL1, PRKAR1A, PSMB4, DDX6, HNRNPA0, TTC27, NUDT21, PLEC, MRPL4, TGM3, LRP5, SLC7A5, TARDBP, JUNB, PRPF6, PAICS, GNG2, PPP6C, AP3B1, CD247, PSMG1, TMX1, MRPS27, SRRM2, IRF4, GALNT2, GLUD1, PPP1CB, FPGS, HNRNPK, RANGAP1, CSTF2, RHOT2, SNRPB, PTGES2, ACTG1, RPL14, EIF4A1, HNRNPUL1, UBXN4, HDAC3, GANAB, CDC37, ARRB2, MRPS7, RUVBL2, LAG3, HIBADH, ELAVL1, RAB8A, COPZ1, FARSA, U2AF1, FKBP11, PBDC1, FAM91A1, STK10, RANBP9, ATP6V1A, OLA1, KYAT3, FABP5, TLN1, EIF5A, FKBP5, AIMP2, DCTN2, ACAP1, MRPS28, MX2, SRPRA, RAP1A, NFS1, HMGB1, PDK1, VDAC1, CD47, BIN1, GZMB, TRIM28, GNAI2, CORO1A, VPS26B, LETM1, DDOST, RPL9, STAT5B, ACLY, NDUFA8, HADHB, LSM5, YBX3, IFITM3, LCP1, S100A8, HARS1, SH3GLB1, PSMB7, RTRAF, APRT, DDT, UNC45A, LMAN1, KPNA2, TMEM147, NAPA, ANXA7, ITGAL, RPL32, DEGS1, DDX42, GRAP2, FERMT3, LARP1, PDIA3, ARHGAP45, ITK, HPRT1, PGM2, ACADSB, PABPN1, ATP5MF, ACTB, RAN, EHD1, BAG6, GNPDA1, DECR1, PCBP1, RPL10, TMPO, TPM4, PRDX2, SSR4, RPS12, PGRMC2, CLPX, CCT3, ENTR1, VCP, IKBKB, DHRS7, MAT2B, MIF, DLD, PUF60, IDI1, UBA1, NUP43, NPM1, M6PR, EEF1G, HNRNPD, RPS20, RPL13, VAMP2, MLEC, RB1CC1, DDX1, HNRNPL, PTBP1, GPS2, SKIC8, DNAJC7, PRKDC, PHB1, ANKRD28, GPD2, ISOC1, PARP9, TOMM70, SAMHD1, PHKB, SERBP1, PTPN1, ACADVL, METTL13, NASP, GRHPR, PRPF19, CLNS1A, FNBP4, ADPRS, CCDC22, NFKB1, SNRPE, DRG1, BTF3, SPTLC2, IQGAP1, ARMC8, SLC25A22, BDH1, GIMAP8, CCT6B, ALDOC, DEF6, SUMO2, RAB21, SNAPIN, RRM2, DSP, RPLP0, HMOX2, CCT8, USP7, RMND5A, RPS17, PDCD6IP, SRSF3, RPS24, HOOK3, EIF3I, DDX3X, FAHD1, NFATC2, ACIN1, PFKP, SERPINB1, ISG20, HNRNPF, PRKACB, SPTBN1, DCAF7, TPI1, SATB1, NDUFS1, PRDX6, RASSF5, EML3, TIMM23B, SRP54, HP1BP3, PRKAR1B, DNPEP, MCM3, TMED9, NPEPPS, GIMAP1, GMFG, THOC3, RFC4, ANKRD44, SNX9, PDLIM1, NDUFS2, SRP19, LAMP1, MMS19, RPL17, DTX3L, ARL1, MAPK3, B2M, CANX, SUN2, WAS, LMNA, RACK1, ATP6V1H, RPS14, LYPLAL1, DNAJB1, PPP2R5D, MAPRE2, VAV1, SRP14, TPD52L2, TFRC, HDDC3, THNSL1, MAD2L1, SH3BGRL, SNRPD1, CALML5, FOXK2, PSMD4, CSNK2A1, SLFN5, ARPC5, ETFA, NUP93, PTGES3, PPP2R1A, CAMK2D, TCP1, GLOD4, USO1, TAMALIN, DENND2D, CCAR2, XRCC6, CLPP, ABCE1, CBLB, TUBA1B, STK4, SEC23B, ANXA6, CTPS1, CHCHD3, CNPY2, SPTLC1, NOMO2, ZC3HAV1, PRKCI, NSF, TIMM50, RPS18, RPS11, H4C1, RAB5A, ELMO1, PPTC7, TRA2B, ARHGEF1, ARF3, DCPS, TXNDC17, RUVBL1, HBS1L, ARHGAP1, GBE1, GTF2I, GDI1, RDH11, HCFC1, YTHDF2, FDFT1, MRPS25, VAPA, EHD4, ATL3, GSTP1, GRIN2A, MRPS35, SSR3, BIRC2, FXR1, MAP2K3, HSPD1, EIF3L, RPS15, SQSTM1, HCLS1, NUP107, UBR5, SAP18, CAPN1, CORO7, RNF213, SLC4A1, LRRC47, ACAA1, HBD, RAB14, SUCLG1, CNBP, FKBP4, MDH1, KIF2A, TDRD9, LASP1, POLDIP2, DDX20, CELF2, IMPDH2, PA2G4, NCAPG, TBL1XR1, RPS3, ILF3, GOLGA7, RTN4, TUFM, STAT1, TAP2, BLVRA, GALM, ZBTB16, LCP2, MYL6, RAB1B, BAG5, RPL26, ANXA11, G6PD, HSPA2, COPG1, VDAC2, RPL27A, GRB2, EXOSC4, EIF3H, ZSWIM8, VAPB, DDX17, CUL2, HSPA9, FBXW5, PML, NUB1, EXOC5, RALY, YWHAG, PSMF1, SRP72, INPP5K, SH2D1A, RAB35, CASP14, PRPF4, UBE2L3, ARPC2, ALDH9A1, LSM3, LONP1, PGLS, CAPZA2, CAPZA1, PPP1R7, MRPS10, PTPRCAP, AGPS, UQCRC1, RASAL3, RCC2, TRAF3IP3, RPS9, EIF4A2, ECHS1, RBM14, ARL6IP1, TBL1X, NONO, MTDH, PGK1, DAXX, CAND1, DDX5, PRKD2, KHDRBS1, RPL10A, GAPDH, NAP1L4, PCYT1A, RPL7A, PFDN5, DDX41, BAX, MRPS31, TMEM35B, CDIPT, CPT2, PRKACA, ZW10, HSP90AA1, SQOR, SAE1, EIF4E, EEF1B2, COMT, DIRAS2, MAPRE1, RPA1, PREB, PELO, TOP1, TUBB3, PRMT1, ETF1, SEC11C, CA2, DHX9, SEC16A, RPL23, HSPA1A, PSMA2, MX1, ANP32E, PRPS1, H2AX, EFTUD2, ME2, GRN, PSMD3, DCTN4, SH3KBP1, POLD2, WDR26, GMPS, DDX47, STRIP1, UGP2, WIPF1, EEF2, PSMC3, LUC7L3, BTN3A3, DLST, SNX6, PCMT1, EIF4B, SEC24C, PFN1, H1-3, CHMP4B, PSMC2, PDIA6, MICOS13, PPIB, CAPNS1, SLFN11, TXN, ACTR1A, CYB5R3, TUBB4B, ZFP36L2, CACYBP, LRRC58, STX8, MTHFD2, CAPZB, TOMM22, IGLL5, DPM1, ARF6, RPL19, PGM1, GART, ITGB2, UQCRB, PDHA1, GNL1, TRAF1, PSMB3, ACAA2, TUBA4A, RPL8, MDH2, RPS15A, NUDC, LRCH4, OTUB1, SRP68, GLO1, GCDH, POLR1C, DCD, ATP5F1C, XPOT, ATP5PO, STRN, MSN, ARHGDIA, TK1, HNRNPH3, SSR1, ACTR1B, WARS1, LBR, LSM2, AKR7A2, SOD2, SSBP1, SLC25A40, EPRS1, NDUFB9, RFC3, EWSR1, RPS16, DPP4, KATNAL2, SCAMP3, EIF3F, RPL24, PABPC4, RPS23, NUP98, CSNK2B, HNRNPUL2, GSPT1, KPNB1, CMPK2, NDUFS5, USP5, ETS1, PSMA3, PGRMC1, DPP3, SCCPDH, ADD1, YBX1, THUMPD1, ENY2, S100A4, ZC3H18, FBL, UBE2D3, ADRM1, GPI, NUP85, ILF2, GYPA, STK26, RPS2, RTCA, SCGB1D2, MCM5, EMC3, AK2, RAVER1, CALCOCO1, RANBP10, IKZF1, ADH5, GNB1, RBM8A, APBB1, JUND, EMD, PCK2, MRPS14, STK17B, TRIM32, PLP2, RARS1, BANF1, IFI16, ACSL4, LDHA, IPO7, RPL4, ANKRD12, DIAPH1, PJA1, ATIC, LTA4H, PIP, XRCC5, RPS10, RAB8B, RPL28, PRPSAP1, SLC25A6, MRPL23, ALDH1B1, SRPRB, AHSA1, IKBKG, PSMD1, CHLSN, PARP1, DDX24, ADGRV1, WDR1, HSPA8, REL, EFHD2, ARPC3, TUBB, LARP4B, IARS1, LAT, FBXO7, IMMT, ARHGAP25, UBR4, COX4I1, PSMD14, ZYG11B, USP39, PURA, PSPC1, VTA1, TBK1, PEBP1, ARHGAP31, PPA1, EIF4H, DNAJA2, ICAM3, ACAT1, STX4, MCM6, AGK, NAGK, SSB, PHGDH, AHCY, ACSL3, ATG4B, PTPN6, SF3B6, GNAS, STING1, BCL2, RPL35A, SEC61A1, HAT1, TPP1, CD7, TMX4, KPNA6, TRIM21, NFATC3, ATP1A1, AP2A1, APMAP, CD74, PPM1G, DLAT, SND1, FASN, GSDMD, HSPE1, GLS, RPS25, ATP5F1B, SF3A3, TNFRSF10B, RANBP2, CDSN, HSPA4, COPB1, LACTB, H2AC18, PSMB2, RAC2, LGALS7, EIF3A, HK1, FIP1L1, DOK2, HNRNPU, ASNS, CDC5L, DOCK2, MYH9, RPS21, TTLL11, SMAD2, VPS4B, SLC25A5, RPL5, RPS27A, RPL21, FIS1, CPNE3, NACA, ALDOA, MGMT, AGO2, PSMA6, MADD, EIF2B5, EIF2S1, EXOSC2, WDR77, HSP90B1, NIPSNAP1, HACL2, RPN1, LDHB, PYCR2, GNB2, PGD, PRKCA, ACP1, CTNNB1, RPS13, NEK1, LAP3, GID8, RBM12, DDX19A, SYNCRIP, PPP4C, SHMT2, FKBP1A, POR, APOL2, THEMIS, TMED2, PPP2R2A, PTMA, ANXA1, SFPQ, NAT10, PSD4, MRPL40, YWHAH, SLC25A13, PAK2, OSTC, GPKOW, CBR1, FARSB, SMAP2, CPSF6, ETHE1, HSPA5, GIMAP7, GBP5, PAM16, NUP54, VAMP8, NRBP1, COPG2, HNRNPA1, FKBP2, CSE1L, H1-4, RPLP1, PTPN7, HDGF, CHCHD2, DHX15, STIM1, PRDX1, SLC25A3, KRTCAP2, NME1, IDH3B, RELA, MPG, MGAT2, USP14, SNAP23, FUBP1, IPO4, DHODH, ACOT9, CD5, NDUFS3, NCOR1, ACADM, ACTN1, ANKRD52, SURF4, HEATR3, STIP1, ACTL6A, HNRNPA3, LYAR, SF3B3, CYRIB, GTF2B, PPIH, PREP, HPCAL1, RPL38, EXOSC3, CCT6A, CD3D, GSTK1, TKT, CAT, STOML2, ATP5MG, HLA-C, RNF40, DICER1, NAE1, RAP2B, RPL23A, EMC1, TPM1, LGALS1, FOXK1, XPNPEP1, CS, HIGD2A, WDR82, FKBP8, BOLA2, XRN2, LARS1, NARS1, ERO1A, ATP2A2, HECTD3, LCK, MCM7, SLC25A24, ACTR2, MRPL12, MTAP, TOR1AIP1, DAD1, YWHAZ, RIC8A, SH3BP1, TRAP1, ATP5PB, TPR, PEX6, RAB10, ESYT1, RAD54B, EIF4A3, PKM, PSMC6, SDHA, PSMD11, ABCF2, NOP58, GBP1, MATR3, RPL29, DAZAP1, STAT6, OPA1, ECHDC1, PSMD8, RPL30, TUBA1C, ANXA5, RPS4X, RPL3, SYPL1, SPN, SKP1, HSD17B8, LRRC8C, ARL6IP5, LMNB2, ACO2, DHRS4, HSPA6, U2AF2, FLNA, MTREX, PPP6R1, STRAP, MOGS, NTPCR, PSMD12, GDI2, EIF3E, LRRFIP1, C1QBP, RNPS1, PC, RPL34, TMOD3, MTCH2, RAP1B, PCBP2, GFPT1, TMX3, ERAP2, LYZ, EIF5B, PNP, SLC1A5, PRDX5, RTCB, EXOSC10, NSUN5, TARS1, BCKDHA, IGSF8, API5, UBA3, ARG1, RPS26, ARCN1, PFKL, TSN, PSMC4, NFKB2, ALKBH5, CKAP4, RBM39, MT-CO2, YARS1, PSMD7, PSMB1, PPA2, TUBG1, SRRT, PSMD2, G3BP1, CCT4, EIF3B, HFE, HNRNPH2, CTBP1, TNPO1, GSS, IGBP1, PGAM1, CD44, SERPINB6, TAF15, GSTM3, CAP1, DNM2, HNRNPH1, CISD2, CD2, AHCYL1, NOP2, RPSA, KHSRP, TRAPPC6B, MTHFD1, RDH14, DIS3, TMEM43, TARS2, WDR5, ALDH6A1, JUP, RFC5, EDC4, ATP6V1B2, CISD1, SNRPG, NUP155, OAS2, CLIC1, HK2, HSPH1, PRKAR2A, CALR, RPS6, HNRNPR, PSMD13, L2HGDH, COPS2, TIMM44, H1-10, UQCRQ, NPM3, PSME2, MAT2A, RAB2A, DOCK10, PSMC5, ICAM1, EIF1AX, AKR1A1, PTCD3, KPNA3, PPT1, VIM, SFXN1, CSTA, TBL1Y, HBA1, PSME1, DNAJB2, EZR, SNW1, RAB11B, MRPS22, PHB2, EIF3M, KIF20B, RPS27, PSMA5, PSMC1, RCN2, ENOX1, LMNB1, ALDH18A1, MRPL21, CSRNP1, IL16, MYL12A, PITPNA, PDCD10, PDF, TMEM205, SLC3A2, HLA-B, ATP2A3, CSTB, RNH1, UPF1, SNRPD2, CAD, NCAPH, PRDX3, RALA, HNRNPA2B1, SNRPA1, ATG3, RPIA, OXCT1, MAPK6, SRM, PDK3, PCMTD1, ST13, DNAJA1, OGDH, GMPPA, RHOG, CCT5, RO60, SEC11A, FAM162A, IQGAP2, CNDP2, DNPH1, SEC22B, SERPINB3, SYNE3, PCYOX1, GIMAP5, NNT, HSD17B12, ARHGDIB, DSG1, PIP4K2A, ABRACL, RPL31, SUCLG2, NFATC1, HSD17B10, OSTF1, ATP5PD, ADD3, DGKA, CDC42, DARS1, TTC1, USP9X, NBR1, UBE2N, EEF1E1, RPL13A, APEH, STAT3

Column: jci-136-194449-s055.xlsx-Only_in_TRAIL_short-Gene_Symbol
Genes (870): GMFG, NUP85, DERL1, HCLS1, JUNB, RAB10, RBM8A, MRPS27, DCPS, CLNS1A, FAM162A, ADPRS, H2AX, NUP93, BLVRB, BCKDHA, SKIC8, SAE1, OLA1, BRIX1, UGP2, ACSL4, RPS15A, SCGB1D2, XPOT, TPP1, U2SURP, SRP72, ARHGAP25, VPS35, TAF9, KPNA6, NUDC, CTPS1, G6PD, U2AF1, THOC3, PRPSAP2, MX2, HMGB1, PAM16, XPNPEP1, PGM2, OCIAD1, UBQLN4, VAMP2, MAD2L1, PDK1, WDR82, KHDRBS1, ATP5MG, SSR4, RAB27A, FKBP2, USP9X, YWHAQ, DNAJB2, SNRPA1, DNAJC19, TMX1, APOL2, PIP4K2A, PC, HEATR3, EIF4B, PRKAR1B, DDX47, RPS25, NAE1, SSR1, TXNDC17, ANKRD52, EMC3, WDR5, ARMC8, STOX1, CYRIB, PNP, DNAJB1, EXOSC10, STRAP, RANBP9, GPI, STIP1, ACADSB, LMNA, SYMPK, IFITM3, SKP1, KYAT3, DBNL, SLC25A24, XPO7, TBL1XR1, PPP6C, USP11, ARL2, PCK2, MRPL11, DPM1, DPP3, SERBP1, SRM, NEK1, RANGAP1, MCM6, NAP1L4, PSMA5, MAT2A, HBS1L, CDIPT, COPG2, PARK7, KPNA2, FOXK2, IARS2, TTC27, PRPF4, RTRAF, SEC13, NFATC2, TRAP1, PPP1CB, DAZAP1, RBM4, PPP2R2A, RAD54B, ACTN1, EML3, EMD, CPNE3, CORO7, EIF3B, ELOB, PSME1, HCFC1, ATP6V1H, CNDP2, PSMD5, NCBP2AS2, PRMT5, POLD2, NFATC3, ABHD14B, HDAC3, NUP155, IDH2, EZR, SRP9, DDX17, TARS1, NASP, PPIH, ARF4, SEC11A, UQCRQ, PDK3, FAHD1, PYCR2, PPP6R3, PSMB4, UNC45A, RBM14, SH2D1A, NDUFS5, ETF1, LCP2, CNBP, ENY2, IKBKB, ACP1, DTX3L, NOP58, POLR2H, AIFM1, RIC8A, DIAPH1, GZMB, HPCAL1, MRPL4, PGM1, PPP1R7, ACADM, SEC11C, EWSR1, PFDN2, PTGES3, EIF3L, LASP1, MRPS25, CWC22, DCAF7, BKGD, SRP19, ERO1A, ABCE1, THNSL1, VAT1, HP1BP3, HLA-G, RBX1, PSMA3, VPS4B, PJA2, FIP1L1, RHOT2, PSMA1, MICOS13, EVL, PPT1, SSBP1, CBR1, OPA1, CS, PPP6R2, RELA, PPM1G, CSNK2A1, ABHD10, GLO1, PRKCI, GPKOW, PSMC6, DHODH, CAPNS1, ZAP70, CKAP4, ARPC4, POLR2E, IKZF1, TPM1, NBR1, ACAT1, WIPF1, FOXK1, PGRMC1, COX5B, PRDX5, GRIN2A, ALDH1B1, TARDBP, NCOR1, VPS26A, OXCT1, HNRNPA0, PTPN7, DDX41, RFC5, LSM2, IKBKG, GMDS, ARPC2, PPA2, EIF3D, USO1, SCCPDH, PREB, BIN1, SYPL1, SF3B6, SOD1, MTMR1, SF3A3, CSTF2, TIPRL, PHPT1, TMEM147, ITK, NSUN2, EIF4E, SUMO2, KCMF1, IL16, NUP35, CHLSN, FAM91A1, EIF4H, DIRAS2, GSDMD, GRPEL1, DNAJB11, EIF2B5, DDX1, CD3D, USP47, PSMC4, LRRFIP1, PSMF1, ESD, CAMK2D, YTHDF2, USP14, ALDH9A1, GTPBP1, HARS1, PRPS1, SLFN11, NARS1, FXR1, ME2, GDI2, ACSL3, LYPLAL1, SH3BP1, VARS1, ACAA1, PJA1, PFKFB3, TAMALIN, DNAJC7, SRRT, RPL26, CNOT9, CSNK2B, PSMC5, MRPL40, GALK1, NRBP1, ADAR, CAPG, CCDC22, SLC7A5, ATG4B, STRIP1, NME1, RPL38, AP3D1, TTC1, ENTR1, ANKRD28, ADD3, NCAPH, TUBA1C, SNRPG, PARP1, APOOL, TRIM38, CBLB, HK2, MRPS10, DCTN4, TBL1Y, HK1, RMND5A, ECHDC1, GTF2B, PA2G4, AP2A1, AGO2, TK1, HIGD2A, FNBP4, DENND2D, LRCH4, HNRNPUL1, EHD4, AFG2A, ARL6IP1, LARS1, PSMD3, ATL3, RALB, AHSA1, ANXA5, DNPH1, ZC3HAV1, PSMD1, RAP2B, TMEM205, GPD2, MAP4, TAF15, RTN4, GBP2, TXN, SRP54, GNL1, BDH1, ICAM1, DDT, UPF1, LYAR, RANBP10, COPB1, UBE2L3, TUBG1, ECD, NHERF1, NIPSNAP1, DOK2, ALDH18A1, MRPS14, PELO, AKR1A1, TRIM32, SNW1, ABCF2, USP39, RALA, CLPP, SNAPIN, FBXO7, LRRC47, SF3A1, ADGRV1, APEH, ANKRD12, GCDH, TARS2, PDIA4, EDC4, MTHFD1L, TDRD9, MCM5, RASSF5, ADD1, CHCHD3, ATG3, ZFP36L2, ECHS1, REL, MCM4, EIF4A3, RFC3, HECTD3, RNF40, SLFN5, PNN, PRKACB, GNG2, RPS27A, PPTC7, H1-3, PSMB7, RPL22L1, MBNL1, PGD, PGAM1, EHD3, GALM, PARP9, EXOSC3, NUDT5, RDH14, WAS, LRRC58, HNRNPH2, PPA1, MRPS31, COX4I1, MRPS35, RAP2C, PTK2B, UQCRB, YWHAH, STRN, CD247, GIMAP4, UPRT, MMS19, API5, BANF1, RO60, LARP1, DEGS1, GSTM3, KHSRP, CSDE1, SSRP1, DICER1, UBE2D3, NFS1, CDC5L, ZW10, ASNS, KIF5B, CTBP1, SERPINB6, SQSTM1, ETFB, PITPNA, MANF, APBB1, FBL, NUDT21, SNX6, HSPH1, GMPPB, RPS9, NUP43, PTMA, PSMD7, LAT, DAD1, XRN2, NUP88, MAP2K3, ARRB2, THUMPD1, HIBADH, DAXX, MAPK3, CUL2, PSAT1, DDX6, FKBP1A, EIF1AX, MRPS28, RTCA, SH3BGRL, DSTN, CHTOP, PDHA1, MTREX, GBE1, NUP98, MSI2, TPD52, SPN, PCYT1A, COPS2, EXOC5, PUF60, CRKL, GNAI3, NFATC1, CALCOCO1, SND1, ENOX1, SNRPB, PFDN5, OSBPL8, MADD, HDGF, BIRC2, CIRBP, GOLGA7, PSPC1, ACTL6A, CSRNP1, IRF4, TIMM23B, DDX42, MAPRE2, TIMM50, GIMAP7, VAV1, SPTLC2, MATR3, COMT, SRRM2, STX4, HNRNPH3, CPT2, EIF3E, RALY, CHMP4B, PREP, FKBP4, SATB1, EIF2S1, PSMB9, GDI1, RPL35A, ADH5, SNRPD1, RTCB, MGAT2, RFC4, GNAS, HOOK3, NOP2, THEMIS, SNX9, TALDO1, SYNE3, PHKB, PSMG1, STK17B, SH3GLB1, GID8, INPP4A, PPIB, RFC2, PPP4C, MRPS22, GALNT2, CSTB, ZSWIM8, MRPL21, SUB1, MAPRE1, GNPDA1, ISOC1, RB1CC1, SLC25A12, MAT2B, PRKAR2A, RPS28, LYZ, GPS2, PSMB3, NOMO2, SEC24C, IPO4, PRKD2, KIF2A, GRB2, SON, GSPT1, TMEM35B, ABRACL, PCYOX1, PRMT1, PML, PDF, DNAJA2, TRA2B, MAPK6, RRM2, FPGS, SLC25A40, RAP1A, PAK2, BTN3A3, L2HGDH, DLAT, SEC61A1, DNPEP, TPD52L2, PDCD10, RPL15, SLC25A22, ARPC5, PRPF6, GLOD4, EIF4A2, WASF2, RPS19, COPS3, PSMD6, AHCYL1, DOCK10, NUBP2, MCM2, YARS1, PRICKLE3, STAT5B, TBL1X, HAT1, ANP32E, FDFT1, DNM2, ALDOC, CD7, NUB1, ALKBH5, ACTR1A, BTF3, RCC2, CIAO2B, GART, RPL27A, LRP5, ACAP1, ZYG11B, CRYZ, RPIA, NFKB2, RPL19, NPEPPS, SOD2, LSM5, ERP44, NUP107, ANXA7, SH3KBP1, PPP2CA, HFE, CNPY2, ARHGAP45, IGSF8, TM9SF2, CNOT3, IGBP1, PURA, CDC37, CAPN1, WDR37, LMAN2, SUCLG1, NCOR2, PDS5A, RANBP2, UBR5, EIF3I, SMAD2, EIF3H, FARSB, PFKP, OSTC, SLC25A13, PPP2R5D, ZC3H18, TBK1, PLEC, IDI1, FH, STAT4, RBMX, GSS, NAT10, MED24, ATP5MK, SMAP2, PBDC1, FKBP5, EHD1, GRAP2, METTL13, STK10, VTA1, ATP5MF, PRKACA, AHCY, LACTB, PRKCD, INPP5K, ETS1, RCN2, TIMM44, LSM3, OCIAD2, TOP1, TSN, CMPK2, VPS26B, MRPL23, LAP3, UFL1, BET1, EFHD2, U2AF2, TRAPPC6B, RPS16, DIS3, CNP, PFKL, THEMIS2, HMGB2, COTL1, LAG3, AK2, WDR77, EIF2B1, KPNA3, FUBP1, AARS1, FBXW5, GYPA, ARF6, ACSL1, GIMAP8, HSD17B8, HACL2, GMPS, RNH1, SAP18, NTPCR, G3BP1, ERAP2, ACTR1B, ARHGEF6, OTUB1, BOLA2, HNRNPL, RNF126, RNPS1, MTHFD2, DRG1, NAGK, SNAP23, S100A4, RBM12, GPX4, DHRS4, DNAJA3, DEF6, TMX4, CPSF6, PSMA6, SNX5, HNRNPA2B1, EEF1B2, SET, EXOSC2, STAT6, NDUFS2, SMARCE1, EIF5B, POLDIP2, TRADD, OGDH, HDDC3, PTCD3, LRRC8C, PSD4, UBA3, NCAPG, BAG6, PEX6, IPO7, PRPSAP1, HSPA2, NUDT1, STX8, MDH1, DDX20, ATIC, MPG, EIF3J, RPL28, RPS27, TMEM109, OSTF1, SEC16A, TRAF1, ACIN1, CPSF3, HNRNPUL2, IDH3B, FDPS, NUP54, HNRNPA3, CAP1, SRSF3, ANXA11, RPS21, SPTLC1, FIS1, MTAP, ELAVL1, LONP1, UBXN4, ALDH6A1, TWF2, PTPN6, ARHGEF2, ARL1, ATP6V1A, DNAJC10, AP3B1, YBX3, RPL27, ST13, ANKRD44, ATP6V1B2, UBR4, AKR7A2, LARP4B, NUP133, WDR26, LUC7L3, SEC23B, BLVRA, MRPL12, BAG5, JUND, STK4, PSMD13
